Paper: PMC5140048
Gene lists read by software from the paper's tables and supplementary files (Rummagene). Names were converted to human gene symbols, whatever the organism studied; row order is not kept.

Column: pcbi.1005198.s017.xlsx-Normal_tissue_panel-HGNC
Caption: **S1 File**  Informative RBPplus models.The table shows accuracy in predicted protein abundance achieved by the RNAonly and RBPplus models as well as the p-value by randomization of protein predictors in the RBPplus model.(XLSX)  Click here for additional data file
Genes (95): ACTR2, AHCY, ALDH1B1, ANXA1, ANXA4, ARL2, ARPC1B, BUB3, C1QBP, CALM3, CAP1, CBR1, CPSF6, CSDE1, CTTN, CYCS, DDX17, DENR, DIABLO, DUT, EEF2, EIF2B1, EIF3I, EIF4A3, EIF4G2, EML4, ERO1A, FAHD1, FAM3C, FUS, GMFB, GNS, HNRNPA1, HNRNPAB, HNRNPD, HNRNPL, HNRNPM, HNRNPU, HPRT1, HSP90B1, HSPA4, KHDRBS1, MARCKSL1, MATR3, MYOF, NAPA, NDUFS8, NIPSNAP2, NIT2, NTMT1, NUCLEOLIN, NUDCD2, NUP160, OGT, PAICS, PARP1, PEF1, PREP, PSMA1, PSME1, PSME2, PTGES3, PTPN1, RAB11B, RBBP7, RBM8A, RPA1, RSU1, SEC61B, SMARCC2, SMS, SPR, SPTLC1, SRRT, SRSF2, SRSF3, STMN1, STT3A, STX12, SUPT6H, TACO1, TFRC, TM9SF1, TMED9, TSFM, TUFM, TXNL1, UBA1, UBL4A, USO1, USP14, VAMP7, VKORC1L1, XRN2, YWHAE

Column: pcbi.1005198.s017.xlsx-NCI-60_panel-HGNC
Genes (41): ABCD3, ANKFY1, CAPRIN1, CBR3, COPE, COPS3, CTBP1, ESYT1, EWSR1, FAF2, FUBP1, FXR1, G3BP1, GSTO1, HDAC1, HDLBP, HNRNPD, HNRNPM, HSPA8, KPNA4, KPNA6, LMAN2, MAT2B, MPDU1, NSDHL, NSFL1C, PLOD1, PRPF19, PTBP1, RAB35, RDX, RNPEP, RUVBL1, SCRIB, SGTA, SMU1, SNRPA1, SRP54, SRRM1, SRRM2, TFG

Column: pcbi.1005198.s017.xlsx-CPTAC_CRC_panel-HGNC
Genes (115): ABHD12, ACTR1B, ACTR3, AIMP2, ALDH16A1, ALDOC, AP2S1, API5, APRT, ARL6IP1, CAD, CBX1, CBX3, CCT2, CCT6B, CHID1, CLIC1, CPSF2, DDX5, DNAJC8, DRG2, DUT, EEF1D, EFTUD2, EIF3E, EIF3H, EIF3I, EIF5A, ELOB, EMD, EML4, ESYT1, EWSR1, FLOT1, G3BP2, GALM, GANAB, GIGYF2, GIT1, GSR, GTPBP1, GZMA, H6PD, HACD3, HMGA1, HNRNPAB, HSP90AA1, HTRA2, ITPR1, KGD4, KHSRP, KRT10, LGMN, MBNL1, MTREX, NACA, NPM1, NRAS, OGT, PAIP1, PCYT1A, PGLS, PNN, PNPT1, PPT1, PRKCD, PRP4K, PRPF19, PSMA3, PSMD4, PUS1, PYGL, RAC1, RCC2, RP2, RPL18, RPL23, RPL24, RPL38, RPL6, RPLP0, RPS15A, RPS21, RPS27, RPS27A, RPS27L, RUFY1, SAFB2, SAMM50, SERBP1, SERPINB8, SET, SF3A3, SLC25A1, SLC25A3, SLC39A14, SLC44A2, SQSTM1, SRP14, SRP9, SRSF5, STK25, SUB1, TBC1D15, TIAL1, TMSB4X, TRA2B, TRIM28, TXN2, UBA52, UBTF, VDAC3, WDR12, YBX2, YKT6
